Paper: PMC11089496
Source: Rummagene, which extracts columns of genes from supplementary tables. Genes are given as human symbols even where the study used another organism, and not in the table's order.

Column: CJP2-10-e12376-s001.xlsx-FISH_Probe_List-Recurrent_and_novel_fusions_detected_by_targeted_RNA_sequencing_as_part_of_the_diagnostic_workflow_of_soft_tissue_and_bone_tumours
Genes (26): FUS, PLAG1, HMGA2, CIC, TCF12, MRTFB, STAT6, CCNB3, JAZF1, USP6, TAF15, TFE3, NCOA2, MEAF6, ROS1, PDGFB, EPC1, ALK, GLI1, EWSR1, FOXO1, SS18, YWHAE, NTRK3, CAMTA1, TFG

Column: CJP2-10-e12376-s001.xlsx-FISH_Probe_List-Unnamed_1
Genes (52): EGFR, ALK, CIC, CSF1, ESR1, FGFR3, CAMTA1, TFG, MEAF6, HMGA2, FUS, YAP1, PLAG1, OGA, TCF12, PDGFB, STAT6, SS18, FOS, MRTFB, NR4A3, FOSB, NCOA1, PRKCB, JAZF1, FGFR1, TAF15, EWSR1, PHF1, BCOR, TFE3, VGLL2, ERG, RAF1, PAX3, GLI1, BRAF, MET, NTRK1, FGFR2, ROS1, NTRK3, EPC1, NCOA2, USP6, RET, FOXO1, MDM2, NUTM1, PRKCA, YWHAE, NTRK2
